Paper: PMC11667163
Source: Rummagene, which extracts columns of genes from supplementary tables. Genes are given as human symbols even where the study used another organism, and not in the table's order.

Column: mmc1.pdf-11-Gene_name
Genes (7): BCKDHA ACLY FASN ACACA HPRT1 FABP4 B2M

Column: mmc1.pdf-12-Gene
Genes (12): PGM2 TPI1 PIGQ PGK1 HK2 ENO1 PFKL PKM PGAM1 ALDOA GAPDH LDHA
